Paper: PMC8660841
Source: Rummagene, which extracts columns of genes from supplementary tables. Genes are given as human symbols even where the study used another organism, and not in the table's order.

Column: 41419_2021_4431_MOESM2_ESM.xlsx-EPZvsCTL_All_DEG-Table_S1_List_of_differentially_expressed_genes_EPZ5676_vs_DMSO
Caption: single agent was detectable only at much later time points in RB cells while DOT**1**  Supplementary Table S1
Genes (653): ITPRIP, CYP2S1, THPO, DHRS2, UNC5B, LBX1, MYO3B, CAV3, VAV1, ID1, ARL17B, FAT4, SNX7, GREM1, HOPX, IGFBP4, PIK3R6, PKIB, RGS4, NDFIP2, PYGL, CACNG4, FOXC1, HEPACAM2, TMEM229B, BDKRB2, RGS8, SYPL2, PRPH, SHOX2, ALCAM, ADAMTS10, LRRK2, NHSL1, LHX9, NKX3-1, PROX1, TUBA8, ATP6V0A4, ANKRD34B, TGFA, PDGFRA, RASD1, SYT2, NSG1, DTX3L, SIX2, PTPN14, TRIM54, TMCC3, MORC4, SLC30A10, MAN1A1, GPR4, GMPR, MYOCD, HCRTR1, DENND2C, PRDM14, TTN, GPR20, PLCE1, SLIT3, IL1RAP, USP18, TMEM132C, ZCCHC18, IRAG1, SDK2, C2CD4B, PCDH1, FBXL7, ZNF804A, ADAMTS2, NR2E1, MPZ, RBP3, SLITRK5, INSYN1, SOX9, CITED4, WFDC2, S100A3, EXOC3L4, CYFIP1, FAM228A, LRRC17, ADRA2A, KCNA4, CACNG7, CAMK2N1, FLRT2, NTSR1, MFGE8, RP1, MLLT3, PPP1R1B, PLEKHG4B, ARHGEF15, NUAK1, SLN, GRAMD1B, TRIM7, MDGA1, PCYT1B, PDGFRL, RFTN2, CACNA1A, LHX1, RAB37, MMP2, ITGA8, TNR, CPA1, ELN, TTBK1, RRAD, GRIK2, ESRRB, ANKRD18A, KIF26B, ANGPTL2, FAM151A, VXN, GRIA3, FRMD3, XKRX, HID1, NPR1, NCAM2, WDR86, PREX2, KLHDC8A, GRIN2A, NRIP3, FAIM2, PNMT, NPBWR1, TPPP, RASGRP4, ARL4D, NOL4, GPRC5C, NLRC5, MXRA8, PTGER4, TJP2, ADRA1A, RBM43, DSCAM, TAP2, ETV1, OGFRL1, CCDC136, STARD13, DOC2B, PRMT8, DLL1, COBL, DUSP10, PMEL, USP51, MARCHF4, USP46, JPH4, PLA2G12B, PLEKHA2, GPR26, NGEF, MXRA5, GMNC, FOXB1, POPDC3, GATA6, TMEM132E, SKAP2, SRGAP1, SLC30A2, CLMP, SEL1L3, INPP4B, ST8SIA4, PTAFR, VSTM2L, RFTN1, SEC24D, ASMT, PRDM8, SP6, WNT5A, HOXB9, SLC44A1, ERBB4, DLGAP2, CABP1, TKTL1, NPY1R, SPTB, CHST11, SDCBP, TMEM178A, NRG1, GAB3, SYDE1, NIBAN1, ARHGAP31, GLRX, PLOD2, DHRSX, STEAP1, SCN3A, RBPMS, OPN1MW, ZNF385B, SLC2A5, SAMD3, GSC, SEMA6A, RNF182, GABBR2, DNER, CADPS, RTL4, C2CD4A, PARD3B, SERPING1, FN1, DNAJC22, GPR85, CNTN5, C1QL4, ZNF536, LRATD1, ST8SIA6, STAT4, CCDC81, CALB2, CREB3L1, ROBO1, NT5C1A, TMEM163, SLIT1, ALK, ASB2, CSMD1, LMX1B, AMHR2, ATXN1, ACSS1, SKOR1, MAP4K1, PMP22, RASEF, ADAMTS6, KCNG2, RASSF4, SLC2A3, CPAMD8, SYT6, PARVA, ANXA2R, SAMD9L, TNNC1, APOL3, LGALS1, PPIC, LUM, APOLD1, ZNF385D, LGI2, HLA-E, ABCC9, CDH11, CNKSR3, NCALD, FGF19, NR2F1, MN1, SQOR, ZSCAN10, SUSD5, SHISA3, AK5, PPM1H, FBLIM1, APOBEC3B, EML6, GOLGA7B, RBMS3, WNT6, IGFBP5, CHRD, DUSP15, CCDC141, RNF144B, SAMSN1, CTNNA2, TGFBI, L1TD1, B3GALT5, RUBCNL, CSDC2, SLC6A12, BHLHE40, INPP1, BARX1, MCC, IGLON5, IMPG1, PAPSS2, CHN2, HMCN2, CNTN2, RTN1, BHLHE41, LIPC, NMU, CASZ1, EXPH5, MAN1C1, PAM, IFI6, TAGLN3, LY6D, PPP1R3G, GSN, ANTXR2, IP6K3, MUC3A, C3, PTN, RIMKLB, MEIS1, FAM107A, CHODL, HLA-DMB, HLX, PHLDA1, KCNJ2, PLEKHH2, FIBCD1, IKZF3, FRY, DKK3, GNG2, MCF2L2, CPS1, GJA3, B3GNT5, CFHR1, IL12RB2, TMEM45A, PALLD, PRR15, GREM2, NPAS1, SGIP1, F7, LOC728392, RNF152, PCDH10, SMARCD3, TSPAN7, KCNK9, PCDH18, SIAH2, KANK4, CCN1, CES1, B3GAT1, STUM, EGF, LIPG, MAP6, C8orf88, MYBPC2, SYNDIG1L, FOXD3, IGF2, SHD, TPH2, POU6F2, SLC24A2, SIX1, HPGD, ADCY7, NFAM1, GFRA3, NEK10, GLB1L3, CLSTN2, CPVL, ITGA11, ZCCHC12, NGFR, C1QL1, CCNO, NTN4, CRABP1, FOXO1, LOX, TSHZ3, FLRT3, ANXA2, METTL24, GPR37L1, TRPC5, MYZAP, PCDH17, BTNL9, EBF2, SLC6A1, SLC25A6, GPR158, LGALS3BP, P2RX3, FEZ1, MYBPC1, HAP1, SLC37A1, ENOX1, SPARC, PLXNC1, HOXB13, HNF4G, GJC3, ID4, SIM2, PTHLH, DMRT1, HMGA2, VWA5B1, SLC1A1, MYRIP, IL20RA, EPHB6, VSTM2A, ANKRD6, LMX1A, CBR3, GRM4, FBLN5, TBX15, MTTP, PCP4L1, GLIS1, NRP1, PPARGC1A, FAM131B, CHST4, TBC1D23, TGFB3, MSX1, BOC, LBH, HMCN1, CHST1, ONECUT1, ACOX2, LGI3, POU2AF1, SLC41A2, GFI1B, OTOG, HLA-C, ABAT, UBE2QL1, ASB15, DACT1, HSPB8, KCNJ6, FLT1, ADCYAP1, IL13RA1, DPP6, WNT3A, TRIM38, PLSCR1, TSLP, EPHA5, MYOF, HMX3, GNA14, TBXT, SLC13A5, POU4F2, OLFML2B, GPR161, MGAT4A, VGF, THSD4, WNT11, HAPLN3, ACOT6, HTRA3, RHBDF1, POU4F3, GALNTL6, HPSE, PDLIM3, LPAR3, BMPER, SLC13A2, SYNGR4, SPP2, SCG2, HRC, PTPN3, BMP6, NOD2, PTH1R, PPP1R17, CHRM3, MAL, NEUROD4, FRZB, HS3ST2, CYBRD1, SHISA2, GYG1, ATP1B1, PARP14, NDST3, PARP9, MRO, EPHB3, BAG3, PHF24, SYT13, INHA, GFRA2, RASSF5, RBM24, LDLRAP1, ADAMTS16, ZC3H12D, ROR2, COLEC12, TRPC3, FNDC1, HOXD8, BMF, SCN1B, ZAP70, CDH2, FGD5, COL2A1, CDH20, ARHGEF6, GFI1, LIFR, GNB3, CYRIA, COL14A1, ELL2, MSRB3, FHOD3, CHST2, TRPM8, PPP2R2C, TMEFF2, SOX13, CARD11, PDE10A, SIX6, OSR2, ITGA7, SOX5, IL32, EVA1C, SPX, SYT17, NCCRP1, CDC50B, APLN, ERICH3, DCC, CYP1B1, EDARADD, DAB2, SLCO2A1, DGKB, NEBL, DRD2, NEGR1, CDO1, CYP26B1, EPHX4, CHST13, SAG, GPR37, SCN2A, ARHGEF3, PLAT, TMEM59L, IGFBPL1, POMC, ARMH4, BARHL1, IGSF11, CGNL1, ACOT11, FOXA1, BDNF, IFI44L, LEFTY2, LRRC55, LRCH1, RETREG1, COL1A1, HOXD9, CAMK2A, GPM6A, ESRRG, PLA2G4A, SAMD5, NTM, WNT1, PDZRN4, HOXA11, UNC5D, GPR68, STC1, LDB3, GABRG3, MOB3B, S1PR3, FBN1, NPNT, ELF3, C1QTNF1, EFR3A, APOL2, MDGA2, SLC35D3, SALL3, ACADL, LHX3, RIPOR2, IFIT5, HRH2, FRMD6, OIT3, TRPC5OS, GNGT2, PTGS2, KCTD12, SERINC2, ADAMTS9, UBE2L6, TNFAIP2, C1QTNF2, BCAN
